Paper: PMC10776627 (part 1 of 2)
Source: Rummagene, which extracts columns of genes from supplementary tables. Genes are given as human symbols even where the study used another organism, and not in the table's order.

Column: 41467_2023_44380_MOESM4_ESM.xlsx-SuppData7_eCAVIAR_POAG_CrossAnc-Unnamed_17
Caption: adjusts for confounding factors and tissue sample size (Methods, Supplementary Note 2 and Fig. **1**)  Supplementary Data
Genes (576): AAK1 ABCB8 ABCC8 ABCD4 ABCF2 ABO ABR ACAD10 ACBD4 ACOT1 ACOT2 ACOT4 ACOT8 ACOX3 ACSM6 ACTR2 ACTR3B ACTR5 ACYP2 ADAMTS13 ADAMTS18 ADAMTS8 AFAP1 AGAP3 AGBL2 AGBL3 AGO1 AHI1 AIRIM AKR1B1 AKR1B10 AKR1B15 ALDH2 ALDH6A1 ANAPC7 ANKRD10 ANKRD53 ANKRD54 ANLN ANTXR1 ANXA4 AOAH AOC1 AP1B1 AP4B1 AP5B1 APLF APP AREL1 ARHGAP25 ARHGAP27 ARHGAP40 ARHGEF12 ARHGEF7 ARL17A ARPC3 ARSL ASIC3 ASPA ATF6 ATP2A2 ATP5PF ATXN2 B4GAT1 BBOF1 BCL2L15 BICC1 BLM BMP2 BORA BPGM BPI BRAP BRIP1 BRMS1 BRPF3 BTAF1 C11orf71 C1orf105 C1orf122 C6orf15 C6orf89 C8orf76 C9orf152 CA6 CADM1 CADM2 CALD1 CAPN1 CAPZA1 CARD10 CARS2 CAV1 CAV2 CBLB CCDC117 CCDC88A CCDC91 CCHCR1 CCS CD207 CD276 CD99 CDC14A CDC50B CDH11 CDH22 CDK13 CDKN2A CDKN2B CDS2 CDSN CELF1 CELF2 CEP68 CFAP36 CHD2 CHEK2 CHGB CHI3L2 CHPF2 CHRM4 CIMIP6 CKAP4 CLEC4F CLHC1 CLIC5 COL4A2 COL8A2 COMT COPZ2 COQ6 CPLX3 CPNE5 CRHR1 CRYGN CRYL1 CSF3R CSK CST6 CSTPP1 CTTNBP2 CTTNBP2NL CYP11A1 CYP1A1 CYP26C1 CYP2C8 CYP2C9 CYREN DBT DCAKD DEPDC1 DGKG DHRSX DIO1 DIRAS3 DLL1 DNAAF10 DNAL1 DPF2 DPP3 DRC11L DYSF ECPAS EDC3 EEPD1 EFCAB13 EFEMP1 EFHC1 EFTUD2 EHBP1L1 EIF2B2 EIF3L ELMO2 EMC6 EMID1 EML6 ENO1 ENTPD5 ERP29 ETAA1 ETV7 EXOC4 EXOC6B FAM161B FAM174B FAM185A FAM216A FAM89B FASTK FCF1 FCGR2A FCGR2C FCGR3A FCRLA FERMT1 FERMT2 FES FGF9 FHL3 FIP1L1 FLOT1 FLVCR2 FMNL1 FMO1 FMO2 FMO3 FMO4 FNBP4 FNDC4 FRA10AC1 FURIN GADD45A GAL3ST3 GALR3 GAS7 GBGT1 GCAT GCKR GJA9 GLIS1 GLTP GMCL1 GNB1L GNG12 GPATCH2L GPATCH8 GPCPD1 GPR135 GPR88 GTF2H1 H1-0 HACD4 HDDC3 HECTD4 HERC6 HEXIM1 HFE HFM1 HIPK1 HLA-A HLA-B HLA-C HLA-F HLA-G HRG HSCB HSD17B11 HSPA6 HTRA3 IFNE IFT172 IFT43 IFT81 IL12RB2 INPP5B INSYN1 IQGAP1 ITGB3 KANSL1 KCNC1 KCND3 KCTD20 KHK KLC2 KLF5 KLHDC9 KLHL42 KLHL8 KYAT3 LDHA LGALS1 LGI1 LHPP LIN52 LMO4 LMO7 LMX1B LNX1 LOXL1 LPAR1 LPP LRGUK LRIG2 LRMDA LRRC37A LRRC37A2 LRRC46 LRRC7 LRWD1 LSM10 LTBP2 LTBP3 MADD MAGI3 MAN2A2 MAN2C1 MAP3K1 MAP3K14 MAPK14 MAPK8IP1 MAPKAPK5 MAPT MARCHF5 MCEE MCM8 MCPH1 MDGA1 ME3 MED13 MEIS1 METTL2A MICU2 MIDEAS MMRN1 MOV10 MPI MRGPRX3 MRPL33 MRPL49 MTCH1 MTCH2 MTF1 MTIF2 MYH3 MYO16 MZT1 NAA25 NAALADL1 NAXD NCOA3 NCR3LG1 NDUFS2 NDUFS3 NEB NEK9 NEO1 NEURL2 NFU1 NGRN NMI NMT1 NNMT NOC3L NPC2 NPEPPS NPTN NR1I3 NRBP1 NSF NTSR2 NUB1 NUDT7 NUMB NXN OBP2B OR3A2 ORAI2 ORC5 OSCP1 OVOL1 P2RX5 PCNX3 PCYOX1 PDE6C PDE7B PHETA1 PIBF1 PIGC PKD2 PKIB PLCD3 PLCE1 PLEKHA7 PLEKHM1 PNMA1 PNPLA1 POLA2 POLR2F POLR2J POLR2J2 POLR2J3 POU2F3 POU5F1 PPCDC PPM1J PPP1CC PPP1R18 PPP3R1 PPP4R3B PRKAG2 PRKCE PROX2 PRPF40A PRR15L PRRC2C PRRX1 PRSS23 PSMC3 PSORS1C1 PSORS1C2 PTGR1 PTGR2 PTHLH PTPN11 PXT1 RAB44 RAP1A RAP1GAP2 RAPSN RASA4 RASA4B RBM43 RBM7 RCCD1 RELA RELN RERE REXO4 RFX7 RGS4 RHBDL2 RHEB RHOC RIC8B RIF1 RIOX1 RNF8 RORA RPE65 RPP25 RPS13 RSBN1 RTL10 SAA4 SAAL1 SAC3D1 SACK1A SALL1 SAP18 SASS6 SCAMP2 SCAMP5 SCFD2 SCRN2 SCYL1 SDHC SEMA3A SEMA3E SEPTIN7 SERBP1 SERGEF SERINC1 SF3A3 SGSM2 SH2B3 SH2D1B SIPA1 SIX3 SLC13A3 SLC13A4 SLC16A1 SLC25A45 SLC2A10 SLC2A12 SLC35B4 SLC35G1 SLC35H1 SLC39A13 SLC45A1 SLC4A2 SLC66A3 SLCO3A1 SMAD6 SMARCD3 SNCA SNRPG SNX11 SNX15 SNX17 SORBS1 SPATA32 SPDYE2 SPDYE6 SPP1 SPPL2C SPR SPTBN1 SRBD1 SRPK2 SRSF3 ST8SIA2 STK38 SULF2 SURF1 SURF2 SURF6 SYNDIG1L TAX1BP3 TBC1D12 TBC1D22B TBC1D31 TBC1D4 TBPL1 TBX1 TCF12 TCTN1 TGFB3 THSD7A TIGD3 TLCD5 TMCO1 TMEM116 TMEM176A TMEM181 TMEM184B TMEM217 TMEM220 TMEM263 TMEM41A TMUB1 TNKS2 TNNC2 TOMM40L TOP2B TPH1 TRAFD1 TRAPPC3 TRARG1 TRIB2 TRIM26 TRIOBP TRPV1 TRPV4 TSC22D2 TST TTC28 TTLL5 TXN TXNDC8 TXNRD2 UEVLD ULK3 UNC45A UPK3BL1 USP28 UTP11 VARS2 VCAM1 VPS29 VPS33B VWA2 WDR86 WDR91 WLS WNT2B XBP1 XRCC2 YAP1 YIF1A YLPM1 YRDC ZBED1 ZBTB16 ZDHHC20 ZDHHC24 ZHX1 ZMYM1 ZNF280D ZNF334 ZNF410 ZNF483 ZNF638 ZNRD2 ZNRF3 ZW10

Column: 41467_2023_44380_MOESM4_ESM.xlsx-Suppl_Data_8_eCAVIAR_POAG_EUR-Unnamed_17
Caption: adjusts for confounding factors and tissue sample size (Methods, Supplementary Note 2 and Fig. **1**)  Supplementary Data
Genes (227): ACAD10 AFAP1 AGO1 AGO3 AHI1 ALDH2 ANGPTL2 ANKH APOM ARPC3 ATP2A2 ATXN2 BAG6 BMP2 BRAP BRPF3 C1orf105 C1orf216 C22orf31 C6orf89 CACNA2D1 CADM2 CASTOR1 CAV1 CAV2 CCDC117 CCDC81 CCDC88A CCDC89 CCHCR1 CD276 CDH11 CDK13 CDKN1A CDKN2A CDKN2B CELF2 CFAP157 CFAP36 CHEK2 CLIC5 CLPS COL11A1 COMT CSF3R CTTNBP2 DBT DDHD1 DDR1 DDX39B DGKG DHRS7 DNALI1 DNM3 DUSP22 EED EFEMP1 EMID1 EML6 ERO1A ERP29 ETV7 EVA1B EXTL2 FERMT2 FIP1L1 FLOT1 FMO1 FMO2 FMO3 FMO4 GABBR1 GARNL3 GAS2L1 GAS7 GEMIN8 GLTP GMDS GNB1L GNL2 GORAB GPM6B GPN3 GPR135 GPR88 GRIK4 HECTD4 HFE HIKESHI HLA-A HLA-B HLA-C HLA-F HLA-G HSCB HVCN1 IL17F KANSL1 KCTD20 KIFAP3 KREMEN1 LMO7 LMX1B LNX1 LOXL1 LRRC37A LRRC37A2 LRRC39 LRSAM1 LSM10 LST1 LY6G5B LY6G5C MAPK14 MAPKAPK5 MAPT MCM3 MDC1 ME3 MEAF6 METTL13 MGME1 MICA MICAL3 MICB MNMIP1 MTIF2 MVB12B MYOC NAA25 NEFH NF2 NFKBIL1 NIPSNAP1 NIPSNAP3A NRM NSF OAF OFD1 OSCP1 OSM PCNX4 PDE7B PDGFRA PHETA1 PICALM PKHD1 PNPLA1 PNPT1 POU2F3 PPP2R3C PPP4R3B PRSS23 PSMB2 PSORS1C1 PSORS1C2 PTHLH PXT1 RAB44 RAB9A RALGPS1 RFPL1 RHBDD3 RNF215 RNF39 RORA RPL12 RPP21 RTCA RTL10 RTN4 SASS6 SCFD2 SEC14L3 SEC14L6 SEMA3E SERPINB1 SERPINB9 SF3A1 SFTA2 SH2B3 SH2D3C SIX6 SLC2A12 SLC2A8 SLC30A7 SNIP1 SNX5 SRSF3 STK38 STK40 STOML1 STXBP1 SUCO TBC1D10A TBPL1 TBX1 TCF19 TCTN1 TES TEX9 THOC5 TLCD5 TMCO1 TMEM116 TRAFD1 TRAPPC2 TRAPPC3 TRIB2 TRIM26 TRIM27 TRIM29 TTC28 TXNDC16 TXNRD2 UQCR10 UTP11 VAMP4 VARS2 VPS29 VPS41 WNT3 XBP1 ZBTB43 ZMYM1 ZNF79 ZNRF3

Column: 41467_2023_44380_MOESM4_ESM.xlsx-Suppl_Data_9_eCAVIAR_IOP-Unnamed_16
Caption: adjusts for confounding factors and tissue sample size (Methods, Supplementary Note 2 and Fig. **1**)  Supplementary Data
Genes (547): AARS1 ABCD4 ABCG5 ABHD12B ABI3 ABO ABRA ACAD10 ACBD4 ACOT2 ACOT4 ACOT6 ACYP2 ADAMTS18 ADAMTSL2 ADGRB2 AFAP1 AGBL2 AGO4 AGPAT1 AGTRAP AHI1 AIF1 AK8 ALDH2 ALDH6A1 ANAPC7 ANGPT1 ANGPTL2 ANKH ANKRD54 ANTXR1 ANXA11 AP2A2 APEH APLNR AREL1 ARF6 ARHGAP27 ARHGAP40 ARHGEF12 ARIH2 ARL17A ARL17B ARMC10 ASB1 ASIC3 ATF6B ATP1B1 B3GNT9 B4GALNT2 B4GALNT4 BAG6 BBOF1 BCL10 BEAN1 BHMT2 BORA BRAP BRD2 BSN C11orf58 C16orf86 C1GALT1C1L C1orf216 C1orf52 C22orf23 C3orf18 C4A C4B C6orf120 C6orf15 C8orf76 CACFD1 CACNA2D1 CACNA2D2 CAPZA1 CARNMT1 CAV1 CAV2 CCDC157 CCDC51 CCDC71 CCHCR1 CD151 CDC25A CDC42EP1 CDH11 CDH16 CDHR4 CDK13 CDKL1 CDSN CELF1 CELSR3 CEND1 CENPS CES2 CES3 CES4A CFAP157 CGNL1 CHID1 CHRM4 CIAO2B CIMIP6 CISH CKLF CLCA2 CLCA4 CLCN6 CLEC18A CLEC18C CLHC1 CLIC5 CLSTN1 CMKLR1 CMTM1 CMTM2 CMTM3 CMTM4 COG4 COL16A1 COL24A1 COL4A1 COL4A2 COL8A2 COMT COQ6 CORT CPNE7 CRACR2B CREG2 CRHR1 CSNK1E CTCF CTRL CTTNBP2 CTTNBP2NL CYB561D2 CYP21A2 DAAM2 DALRD3 DBNDD1 DCAF4 DCAKD DDX19A DDX19B DDX28 DDX31 DEF8 DFFA DGKG DLG2 DLST DMAC2L DNAL1 DPEP1 DPEP2 DPF3 DRAXIN DRC4 DUS2 DYDC1 DYDC2 DYNC1LI2 DYNC2LI1 EFHC1 EHMT2 EIF3I EIF3L ELMO3 EMCN EMID1 EML6 ENKD1 ENTPD5 EPS8L2 EXOSC10 EXOSC6 FAM161B FAM163B FAM180B FAM78B FANCA FBXL13 FBXL17 FBXO2 FBXO32 FBXO44 FBXO6 FCF1 FCHO2 FCSK FER FERMT2 FGFBP3 FHOD1 FICD FKBP9 FLOT1 FMNL1 FMNL2 FOLH1 FOXC1 GAB2 GALR3 GARNL3 GAS7 GATD1 GBGT1 GCAT GGA1 GLTP GNAI2 GNB1L GNGT2 GNL2 GPR160 GPX1 GRIK4 GTF3C5 H2AZ1 HCRTR1 HECTD4 HEMK1 HES6 HHEX HLA-B HLA-DQA2 HLA-DRB1 HMBS HOXB2 HSF4 HYAL1 HYAL3 IFRD2 IFT54 IL34 IL36R ILDR2 ISCA2 ISCU JAG1 KALRN KANSL1 KCNJ11 KHK KIAA0319L KIF11 KIF1B KIF6 KLF5 KLHDC8B KLHL30 KPNA6 L2HGDH LAMB2 LAMTOR3 LCAT LCK LHFPL2 LIN52 LMO4 LMO7 LMX1B LPP LRRC17 LRRC34 LRRC37A LRRC37A2 LRRIQ4 LRWD1 LSMEM2 LTBP1 LTBP2 LZIC MAD2L2 MADD MANF MAP1B MAP3K14 MAP7D1 MAPK8IP1 MAPKAPK3 MAPKAPK5 MAPRE3 MAPT MASP2 MAT1A MC1R MCPH1 ME3 MEAF6 MECOM METTL18 MFN2 MIDEAS MIIP MLPH MOCS1 MOV10 MST1 MTA3 MTFP1 MTHFR MTOR MTSS2 MTTP MUCL3 MYNN MYOF NAE1 NARS2 NCR3LG1 NDUFAF3 NDUFS1 NDUFS3 NELFE NEMF NFATC3 NGFR NIBAN2 NICN1 NIN NME6 NMNAT1 NMT1 NOB1 NPC2 NPPA NQO1 NRP2 NSF NT5C3A NUCB2 NUDT7 NUMB NUP160 OAF OR5M11 OSCP1 OXR1 P4HTM PAK1 PANO1 PARD3B PBX1 PCLO PDE6C PDE7B PDP2 PDPR PEF1 PEX14 PGD PHAF1 PHETA1 PHRF1 PICK1 PIDD1 PLA2G15 PLA2G6 PLAC9 PLEKHH2 PLEKHM1 PLOD1 PMPCB PNMA1 PNPLA2 POLR2J POLR2J2 POLR2J3 POU2F3 POU5F1 PPP2R3C PRDM11 PRKCI PRMT7 PROX2 PRRT1 PRSS23 PSEN1 PSMB2 PSORS1C1 PSORS1C2 PTGR2 PTPN1 PTPRB PTPRJ PTPRR QRICH1 RALGDS RALGPS1 RANBP10 RAPSN RASA4 RASA4B RASSF1 RBM15B RELN REXO4 RFX7 RFX8 RHOC RIPK1 RIPOR3 RNF149 RNF166 RNF215 RORA RP9 RPL31 RPL36AL RPLP2 RPS13 RRAD RSF1 RSPO1 RTL10 RTN4 SACK1D SART3 SAV1 SCAMP1 SDC3 SELPLG SEMA3B SEMA3E SERINC2 SERPINB1 SERPINB9 SF3B3 SFTA2 SFTPD SH2B3 SH3BP1 SH3GLB1 SLC25A20 SLC26A6 SLC2A8 SLC39A13 SLC7A6 SLC9A5 SMPD3 SNF8 SNIP1 SPACA9 SPDYE2 SPI1 SPINK8 SPIRE2 SPPL2C SPTBN1 SRM ST3GAL2 SURF1 SURF2 SURF6 SYNDIG1L SYNGAP1 SYTL2 TBC1D8 TBX1 TCF19 TCF25 TCF7L2 TCTN1 TEKT2 TERB1 TES TFAP2E THADA THRAP3 THSD7A TIMP3 TK2 TLCD5 TMCO1 TMEM115 TMEM116 TMEM119 TMEM126A TMEM126B TMEM208 TMEM254 TMEM35B TMEM38B TMEM39B TNFRSF1B TNPO1 TNS1 TNXB TOP1 TOP2B TRADD TRAFD1 TRAPPC3 TRIM29 TRIOBP TSC1 TSNAXIP1 TSPAN14 TSPAN4 TSPAN8 TSPYL6 TTC28 TTL TUBB3 TUSC2 TXLNA TXNRD2 UBA7 UBE2Z UCHL3 UCK2 UMPS UPK3BL1 USP35 VAC14 VARS1 VARS2 VCPKMT VPS41 VPS9D1 VSX2 WDR27 WDR6 WHR1 WNT3 WSCD2 WWP2 YLPM1 ZBTB22 ZBTB34 ZCCHC24 ZDHHC1 ZFP36L2 ZMYM1 ZMYM4 ZMYND10 ZNF276 ZNF410 ZNF516 ZNF589 ZNF652 ZNF79

Column: 41467_2023_44380_MOESM4_ESM.xlsx-SupplData10_enloc_POAG_CrossAnc-Unnamed_16
Caption: adjusts for confounding factors and tissue sample size (Methods, Supplementary Note 2 and Fig. **1**)  Supplementary Data
Genes (67): ABCA1 ABO ADAMTS8 AFAP1 ANGPT1 ANGPT2 ANKH ARHGEF12 C14orf39 CALD1 CAV1 CAV2 CCDC91 CELF2 CHEK2 CLIC5 COL11A1 CTTNBP2NL DDR2 DGKG DNM3 FBXO32 FLI1 FMNL2 GAS7 GLIS1 GRIK4 HOXB8 KPNB1 LMX1B LOXL1 LPP ME3 METTL13 MOV10 MVB12B NPEPPS NUCB2 OAF PDE7B PIGC PLEKHA7 POU2F3 PPM1J PRSS23 RERE RHOC SERINC1 SLC2A12 ST7L STAM2 SURF6 TBC1D21 TBKBP1 TBPL1 TCF12 THRB TLCD5 TMCO1 TRIB2 TSC22D2 TTC28 TTLL5 VCAM1 VPS41 WNT2B ZNF280D

Column: 41467_2023_44380_MOESM4_ESM.xlsx-Suppl_Data_11_enloc_POAG_EUR-Unnamed_16
Caption: adjusts for confounding factors and tissue sample size (Methods, Supplementary Note 2 and Fig. **1**)  Supplementary Data
Genes (41): ABCA1 ANKH ARHGEF12 CAV1 CAV2 CLIC5 CTTNBP2 DGKG DNALI1 DNM3 ETS1 EXOC2 FMNL2 GAS7 GMDS GNB1L GNL2 LMX1B LOXL1 ME3 MEAF6 MNAT1 PDE7B PIGC PRODH PRSS23 RSPO1 RTL10 SEMA3E SIX6 SLC2A12 SLC38A6 SNIP1 TCF12 TLCD5 TMCO1 TMEM181 TRMT5 TXNRD2 VCAM1 ZNF280D

Column: 41467_2023_44380_MOESM4_ESM.xlsx-Suppl_Data_12_enloc_IOP-Unnamed_15
Caption: adjusts for confounding factors and tissue sample size (Methods, Supplementary Note 2 and Fig. **1**)  Supplementary Data
Genes (172): ABCA1 ABO ACAD10 ADGRB2 AIRIM ALDH9A1 ANAPC1 ANGPT1 ANGPT2 ANKH ANKRD54 ANXA11 AREL1 ARHGEF12 ARL17A ARL17B ASB1 ATP1B1 B4GALNT2 BABAM2 BRAP C1GALT1C1L C22orf23 CAV1 CAV2 CDHR5 CDK10 CELF1 CHID1 CHMP1A CLIC5 CNOT11 COG4 COL16A1 COL4A1 COL8A2 CPNE7 CRACR2B CTTNBP2 CYP26C1 DAAM2 DEF8 DGKG DLL1 DLST DNALI1 DPEP1 DYNC1LI2 DYNLT1 EIF3L EMID1 EXOC3L1 FANCA FCSK FER FERMT2 FHOD1 FMNL2 FOXQ1 GAS7 GCAT GMDS GNGT2 GNL2 H1-0 HCRTR1 HHEX HLA-DQA1 HLA-DQB1 HLA-DRB1 HLA-DRB5 IDE IFT54 IL34 KALRN KANSL1 KCNJ11 KCTD21 KLF5 KREMEN1 LMO7 LMX1B LPP LRRC37A LSMEM2 LTBP1 LYPLAL1 MAPT MC1R MCPH1 ME3 MEAF6 MOCS1 MOV10 MRPS27 MTCH2 MYOF MZT1 NAA25 NAE1 NARS2 NCR3LG1 NIN NPAS2 NPC2 NQO2 NR1H3 NUCB2 OXR1 PDCL3 PEF1 PIBF1 PIDD1 PLEKHA7 PLEKHH2 PNPLA2 PPM1J PRSS23 PRXL2A PSMC3 PTPN1 PTPRJ RBKS RBM6 RCVRN RHOC RPS6KL1 RRAD RSPO1 RUNX2 SCAMP1 SEMA3F SLC38A3 SLC9A5 SNIP1 SOS2 SPATA2L SPATA33 SPIRE2 SPOCD1 SPTBN1 ST3GAL2 ST7L STYX SUPT3H SYTL3 TBC1D4 TBC1D8 TCF25 TCF7L2 TES THADA THSD7A TIMP3 TINAGL1 TMCO1 TMEM119 TMEM181 TNS1 TP53AIP1 TPPP3 TRIOBP TSPAN14 TXNRD2 USP35 VPS9D1 WNT2B WNT3 ZEB2 ZNF276 ZNF516 ZNF652

Column: 41467_2023_44380_MOESM4_ESM.xlsx-Suppl_Data_13_coloc_summary-Unnamed_33
Caption: adjusts for confounding factors and tissue sample size (Methods, Supplementary Note 2 and Fig. **1**)  Supplementary Data
Genes (9): ALDH2 COL8A2 DGKG MEAF6 NPC2 PRSS23 PSMC3 SLC2A12 TBC1D8

Column: 41467_2023_44380_MOESM4_ESM.xlsx-Suppl_Data_13_coloc_summary-Unnamed_36
Caption: adjusts for confounding factors and tissue sample size (Methods, Supplementary Note 2 and Fig. **1**)  Supplementary Data
Genes (40): ABCA1 ABO AFAP1 ANGPT1 ANGPT2 ANXA11 CALD1 CLIC5 COL11A1 COL16A1 COL8A2 CTTNBP2 EMID1 FERMT2 GAS7 GLIS1 GNGT2 HHEX IFT54 LMX1B LOXL1 LSMEM2 MOCS1 NPC2 PTPRJ SEMA3E SIX6 SLC2A12 SUPT3H TBKBP1 TES THSD7A TLCD5 TMCO1 TRIB2 TXNRD2 VCAM1 WNT2B WNT3 ZNF516

Column: 41467_2023_44380_MOESM4_ESM.xlsx-Suppl_Data_13_coloc_summary-Unnamed_39
Caption: adjusts for confounding factors and tissue sample size (Methods, Supplementary Note 2 and Fig. **1**)  Supplementary Data
Genes (21): ABO ANAPC1 ANKH ARHGEF12 CAV2 COL16A1 KLF5 LMO7 LPP MNAT1 MVB12B NUCB2 PIGC STYX TBC1D8 TBKBP1 TMCO1 TNS1 TSPAN14 TXNRD2 ZNF516

Column: 41467_2023_44380_MOESM4_ESM.xlsx-Suppl_Data_13_coloc_summary-Unnamed_63; 41467_2023_44380_MOESM4_ESM.xlsx-Suppl_Data_15_coloc_intersect-Unnamed_14
Caption: adjusts for confounding factors and tissue sample size (Methods, Supplementary Note 2 and Fig. **1**)  Supplementary Data
Genes (31): ABO AFAP1 ANXA11 CALD1 CLIC5 COL16A1 CTTNBP2 EMID1 GAS7 GLIS1 GNGT2 HHEX IFT54 LMX1B LOXL1 LSMEM2 ME3 MEAF6 MOCS1 NPC2 PRSS23 PTPRJ SEMA3E SLC2A12 TES THSD7A TLCD5 TMCO1 TRIB2 TXNRD2 WNT3

Column: 41467_2023_44380_MOESM4_ESM.xlsx-Suppl_Data_13_coloc_summary-Unnamed_65; 41467_2023_44380_MOESM4_ESM.xlsx-Suppl_Data_15_coloc_intersect-Unnamed_16
Caption: adjusts for confounding factors and tissue sample size (Methods, Supplementary Note 2 and Fig. **1**)  Supplementary Data
Genes (14): ANKH COL16A1 EMID1 GCAT GNL2 LMO7 LPP NUCB2 PIGC TBC1D8 TMCO1 TNS1 TSPAN14 TXNRD2

Column: 41467_2023_44380_MOESM4_ESM.xlsx-Suppl_Data_13_coloc_summary-Unnamed_69; 41467_2023_44380_MOESM4_ESM.xlsx-Suppl_Data_15_coloc_intersect-Unnamed_20
Caption: adjusts for confounding factors and tissue sample size (Methods, Supplementary Note 2 and Fig. **1**)  Supplementary Data
Genes (36): ABO AFAP1 ANKH ARHGEF12 CALD1 CAV2 CLIC5 COL16A1 CTTNBP2 EMID1 FERMT2 GAS7 GLIS1 GNGT2 HHEX IFT54 LMO7 LMX1B LOXL1 LPP LSMEM2 ME3 NPC2 PIGC PTPRJ SEMA3E SLC2A12 TBC1D8 TES THSD7A TLCD5 TMCO1 TNS1 TRIB2 TXNRD2 WNT3

Column: 41467_2023_44380_MOESM4_ESM.xlsx-Suppl_Data_13_coloc_summary-Unnamed_71; 41467_2023_44380_MOESM4_ESM.xlsx-Suppl_Data_15_coloc_intersect-Unnamed_22
Caption: adjusts for confounding factors and tissue sample size (Methods, Supplementary Note 2 and Fig. **1**)  Supplementary Data
Genes (33): ABO AFAP1 ANKH CALD1 CLIC5 COL16A1 CTTNBP2 EMID1 GAS7 GLIS1 GNGT2 HHEX IFT54 LMX1B LOXL1 LPP LSMEM2 ME3 NPC2 PIGC PRSS23 PTPRJ SEMA3E SLC2A12 TBC1D8 TES THSD7A TLCD5 TMCO1 TNS1 TRIB2 TXNRD2 WNT3

Column: 41467_2023_44380_MOESM4_ESM.xlsx-Suppl_Data_13_coloc_summary-Unnamed_76
Caption: adjusts for confounding factors and tissue sample size (Methods, Supplementary Note 2 and Fig. **1**)  Supplementary Data
Genes (157): ABCA1 ABO ACOXL ADAMTS6 ADAMTS8 ADGRB2 AFAP1 ALCAM ANAPC1 ANGPT1 ANKH ANTXR1 ARHGAP20 ARHGEF12 ARHGEF3 ATXN2 BABAM2 BBS9 BCAS3 BICC1 BTBD3 CADM1 CADM2 CALD1 CAPZA1 CAV1 CAV2 CDH11 CELF2 CHEK2 CLIC5 COL11A1 COL24A1 COL4A1 COL8A2 CREB5 CTTNBP2 DAAM2 DDR2 DGKG DLL1 EFEMP1 ELMO3 EMCN EMID1 ETS1 EXOC2 EYA2 FAM13A FANCA FBXO32 FER FERMT2 FMNL2 FNDC3B FOXC1 GAB2 GAS7 GLIS1 GLIS3 GMDS GPM6B GTF2E2 HGF HLA-DQA1 HLA-G IFT54 IGF1 IL34 KALRN KLF5 LHPP LMO7 LMX1B LOXL1 LPP LRMDA LTBP1 LTBP2 MAPT ME3 MECOM MEIS1 MICAL3 MOV10 MYOC MYOF NPEPPS NR1H3 OVOL2 OXR1 PARD3B PCSK5 PDE7B PKHD1 PLCE1 PLEKHA7 POU6F2 PRKAG2 PRKCE PRSS23 PRXL2A PTCD2 PTPN1 PTPRJ PTPRR RALGPS1 RAPSN RARB RELN RERE RIC8B RPLP2 RSPO1 RUNX2 SCAMP1 SCFD2 SEMA3F SIX3 SIX6 SLC2A12 SMAD6 SMG6 SOS2 SPTBN1 SPTSSA SRSF3 STOX2 SVEP1 SYN3 SYT13 TBC1D8 TCF12 TCF7L2 TFEC THADA THRB THSD7A TLL1 TMCO1 TMEM181 TNS1 TRAPPC3 TRIB2 TRIOBP TSPAN18 TTLL5 TXNRD2 UBIAD1 VEGFC VPS13C WNT3 YAP1 ZNF280D ZNF516 ZNF638 ZNF652
